Paper: PMC6485480
Source: Rummagene, which extracts columns of genes from supplementary tables. Genes are given as human symbols even where the study used another organism, and not in the table's order.

Column: v1.xml-Table_1-Unnamed_0
Genes (13): B3GAT1, B3GNT5, B4GALT5, C1GALT1, EXT1, FUT3, FUT4, FUT6, GCNT1, HS3ST1, HS3ST3B1, ST3GAL6, ST6GALNAC2
